Paper: PMC11128541
Source: Rummagene, which extracts columns of genes from supplementary tables. Genes are given as human symbols even where the study used another organism, and not in the table's order.

Column: Table_1.xlsx-Table_S1-Table_S1_Targeted_gene_list
Genes (69): C8orf34, ABCB1, BTK, BRIP1, ABCG2, CBR3, ABRAXAS1, APC, ATRX, BRAF, AURKA, BRCA1, CBL, ALK, ATM, AXL, ABL1, BABAM2, BCL2L1, AR, AJUBA, BRD4, AXIN1, ARID1B, AKT3, BLM, ACSL3, BRCC3, BAP1, AKT1, CCDC6, ARID1A, ATAD2, CBLB, B2M, AFF4, BIRC3, ACYP2, ASXL1, ATF1, AKT2, BARD1, BCL6, ACVR2A, AMER1, BIRC2, ADGRA2, BRCA2, ACVR1, ARAF, CARD11, CARM1, ATR, BCL2, APOB, CCND1, BCL2A1, CCNA2, CBX4, BRF1, BMPR1A, CASR, AURKB, CASP8, ARID2, BCOR, AXIN2, BACH1, BCR

Column: Table_1.xlsx-Table_S1-Unnamed_1
Genes (69): CUL4B, CTNND2, CDH1, CYP17A1, CDRT4, CCND2, CSMD3, CFTR, CXCR4, CYP11B1, CYP19A1, CUL3, DIS3, CYP2C8, DCUN1D1, CDK8, CETN2, CEBPA, CDKN1C, CCNE1, COP1, DNTT, CDKN2C, DMC1, DOCK2, CTLA4, CSDE1, CLK2, CDKN2B, CSF1R, CHEK2, DDB2, CTCF, CD74, DAXX, CIC, CDK12, DDR2, CYP2D6, DICER1, CDK6, CDX2, CD274, DDR1, CTNNB1, CDC73, CTNNA1, COL22A1, CDH9, CD79B, CDC27, CDKN2A, CCND3, CHD1, DPYD, CD276, DOT1L, CRKL, CHEK1, DNMT3A, COL11A1, CREB1, CDKN1A, CDK4, CDC42, CREBBP, CUL4A, CYLD, CDKN1B

Column: Table_1.xlsx-Table_S1-Unnamed_2
Genes (69): FCGR2B, FAT1, FANCA, ESR1, EP300, ERBB4, EPHB1, EPHA3, ERF, ETV1, FAT2, EZH1, EPCAM, EME2, FANCB, EIF4A2, EIF1AX, FAN1, EZH2, EGFR, EPHA2, FANCD2, EWSR1, EXT1, DUT, FAT3, ETV6, EXOC2, FGD4, EPPK1, EME1, DUSP4, EDC4, ERCC5, FANCC, ETV4, EXO1, ELAC2, ERBB2, ERCC1, FAM135B, FCGR3A, FANCI, ERCC2, EZR, ERRFI1, FANCF, FANCG, FGF10, FANCE, ERCC6, ELF3, EXT2, ELOC, DYNC2H1, EPHA4, FANCM, FBXW7, ETV5, ERCC3, FAT4, EMSY, ERG, ERBB3, DSCAM, ERCC4, E2F3, FANCL, EML4

Column: Table_1.xlsx-Table_S1-Unnamed_3
Genes (69): GABRA6, H3C8, H3C11, H3C13, FLNA, GNA11, FOXO1, GID4, H1-2, FGF3, FLT3, FLCN, H3C14, GLI1, H3C7, H3-3B, HLA-A, H3C3, H3C10, G6PC1, H3C6, GPS2, FGF14, GNAS, GATA2, FGF4, FRAS1, GATA3, H3C1, FGFR2, GATA1, GNAQ, GRM3, FOXA1, GSTP1, FYN, H3C4, FGF6, FGFR3, HLA-B, H2BC5, H2AX, GEN1, HGF, GAB2, GGH, H3-4, FLI1, FH, FOXL2, FGFR1, FLT4, GREM1, FGF12, GATA4, FGF2, FGF19, FOXP1, H3-3A, HDAC1, H3C2, FLT1, GATA6, GSK3B, FUBP1, GALNT12, GRB7, FGFR4, GRIN2A

Column: Table_1.xlsx-Table_S1-Unnamed_4
Genes (69): IDH2, LIG4, KNSTRN, MALT1, KIAA1549, KMT2C, KLHL6, IRS2, KEAP1, ICOSLG, KDM5C, JAK1, INHA, JAK2, KDM6A, KIT, IRF2, HOXB13, LATS1, HSP90AA1, INHBA, IRF4, INPP4A, HNF1A, IGF2R, IKZF1, KMT2A, LZTR1, MAP2K1, MAP3K1, JUN, LRRK1, IKBKE, LRP1B, IGF1R, IGF1, LYN, KIF5B, KDR, KMT2D, KLF6, MAP3K13, KRAS, IFNGR1, LHCGR, IDH1, JAK3, LAMA2, MAP2K2, KMT5A, INPP4B, KMT2B, HSPA4, KLLN, LATS2, LIFR, ID3, IL10, HSD17B4, HSD3B1, JMJD1C, KIF1B, LRRK2, IL7R, IGF2, MAP2K4, LTK, HRAS, INSR

Column: Table_1.xlsx-Table_S1-Unnamed_5
Genes (69): NEGR1, MET, MYB, MERTK, MLH3, MEN1, MYSM1, MDM2, MUS81, MTHFR, NFKB1, NCOR2, MCL1, MTOR, MDC1, MTDH, MAP3K14, MSH5, MUC6, MSI1, MECOM, MEF2B, MSH2, NF1, NCOA4, MST1, MMS19, NBN, MKNK1, MGA, MRE11, NFKBIA, MDH2, MSH4, MUC16, MYOD1, MYCN, MDM4, MAX, MYCL, MTRR, NABP2, MB21D2, MPL, MSI2, MAPKAP1, MAPK1, MAPK3, NEIL2, MTAP, NCOA2, MAP4K3, MS4A1, NF2, MLH1, MGMT, NFE2L2, MST1R, NCOR1, MAP3K4, NCOA3, MSH6, MUTYH, MITF, MSH3, MED12, MYD88, MC1R, MYC

Column: Table_1.xlsx-Table_S1-Unnamed_6
Genes (69): PAK1, NSD3, NOTCH4, PGR, PIK3R1, NKX3-1, PIK3CG, NRAS, PLXNA1, NUTM1, PDCD1, PLK1, NPM1, PDGFRA, NOTCH2, PNPLA3, PARP3, POLN, NTRK3, PALB2, NLRP1, PAX8, NTHL1, PMS1, PBX1, NUDT18, PAX5, NR4A3, PMS2, PARP2, POLM, PIK3CB, PIK3R2, POLG, PBRM1, NSD1, PARP1, PDCD1LG2, NOTCH3, PLAG1, NRG1, PHF6, PARP4, NQO1, PIK3R3, NT5C2, NKX2-1, NUF2, POLE, NHEJ1, PIM1, NTRK2, PIK3CA, NOTCH1, PCDH9, PLCG2, POLQ, POLD1, PMAIP1, PDK1, PNRC1, PHOX2B, NSD2, PLK2, PDGFRB, PAK5, NTRK1, POLH, NYAP2

Column: Table_1.xlsx-Table_S1-Unnamed_7
Genes (69): RAC1, PRKD1, PRKN, PTPRD, PRSS1, RIT1, RBBP8, RECQL, RAD51B, PRKDC, RBM10, RSPO2, PPP4R2, PRKAR1A, ROS1, RAD51, RRAGC, RAC2, RUFY4, PTGIS, RAD21, PPM1D, RUNX1, PTCH1, PTP4A1, RAB35, RICTOR, RPS6KA3, RARA, RAD51D, RB1, RHEB, RET, PPP2R2A, RASA1, PTPRS, PTPRO, PTPRT, RRAS, RAD54L, RAD51C, RECQL4, PPP2R1A, PTPN11, PTCH2, PRKCI, PTEN, RNF43, RHOA, PREX2, PPARG, PPP6C, PRDM14, PRPF40B, RPS6KA4, PRDM1, POT1, RAD52, RFC4, RAD50, RRAS2, REEP5, QKI, RAF1, RAD54B, REL, POU5F1, RTEL1, RPS6KB2

Column: Table_1.xlsx-Table_S1-Unnamed_8
Genes (69): SDHD, SOX10, SHPRH, SHQ1, SEMA3C, SMARCB1, STAT5B, RXRA, SDHA, SOS1, SPOP, SMAD3, SPOPL, STK40, SOCS1, SUZ12, STAT3, SF3B1, STK11, SOX4, SDHC, SLX4, RYR3, SLC45A3, SPRED1, STAG2, STAT5A, SLC28A3, SPINK1, STAG1, SCG5, SOX2, SOX17, SIPA1, TAF15, RYBP, SRSF2, SMARCD1, SOX9, WHR1, SOD2, SESN3, SMO, SLC34A2, SETD2, SDHB, SMARCA4, SH2D1A, SHOC2, TAF1L, SMYD3, SPEN, SYK, SMARCA1, SDC4, SRC, SMAD2, RYR2, SGK1, SH2B3, SESN2, SDHAF2, SUFU, SMAD4, SESN1, SLCO1B1, SLX1A, SLC7A8, SNCAIP

Column: Table_1.xlsx-Table_S1-Unnamed_9
Genes (68): VTCN1, TAP1, TAP2, TFE3, ZRSR2, TYMS, TNFAIP3, TSC1, TBL1XR1, ZNF770, WT1, TCF4, TGFBR1, TCF3, TP53, XIAP, TMPRSS2, ZBTB16, XRCC1, TRAF2, UPF1, TP63, VHL, TP53BP1, TIPARP, ZNF703, TBX3, UGT1A1, TNFSF11, WWTR1, TSHR, ZNF217, VEGFA, TPM3, TCF7L2, U2AF1, YAP1, ZFHX3, TGFBR2, TRAF7, USP6, TOPBP1, XRCC2, TRRAP, YES1, TUBB3, ZFHX4, TET1, YWHAZ, TOP3A, ZNRF3, TEK, XPA, ZMYM3, TSC2, TOP1, TMEM127, UMPS, TERT, XPC, WRN, TNFRSF14, XPO1, ZNF2, TET2, UNC5D, WEE1, XRCC3

Column: Table_1.xlsx-Table_S3-Unnamed_4
Genes (268): LRP1B, CBL, PLK1, PDGFRB, PPARG, CBX4, FGF14, TIPARP, AMER1, DUSP4, JAK2, MYCN, GPS2, PIK3CG, FAM135B, TSC1, DICER1, KEAP1, ALK, FAN1, PLXNA1, EPPK1, FOXO1, CCND3, CTNNB1, POLQ, CARD11, APC, MED12, BRCA2, CDKN2B, INSR, TBX3, ERBB3, CDK6, SMARCA4, TBL1XR1, FAT4, COL11A1, MSH3, FOXP1, ARID1B, RECQL4, MAP3K13, MAPK1, STAT3, NOTCH2, INPP4B, FANCM, FANCF, TP63, DCUN1D1, UNC5D, USP6, SLX4, IGF2, IFNGR1, KIF1B, BCL2L1, POT1, NOTCH3, TCF3, GATA4, MTOR, PDGFRA, TET2, PRDM14, CDKN2A, EMSY, CDH1, KDM6A, RAD21, STAG2, ATAD2, PGR, SRSF2, LRRK2, SIPA1, PREX2, FBXW7, CBLB, MEN1, FOXL2, XPO1, TEK, NTRK1, SMO, KDR, MITF, FANCI, PTPRD, IGF1R, ATR, POLD1, BRD4, CDC27, SETD2, FRAS1, KMT2D, PRKN, KRAS, PRKDC, LAMA2, GATA6, ERBB4, CHEK1, FANCA, FGFR4, PTPRT, IKZF1, EPHA3, RYR2, FGF6, ZFHX3, RB1, GNAS, CFTR, EPHA4, MC1R, BIRC2, MYC, EPHB1, SMAD3, PCDH9, LZTR1, MLH1, FANCE, IRF4, RBM10, CSMD3, SHPRH, ERF, NOTCH4, NCOR1, PALB2, JAK3, FLCN, NTRK3, NBN, PAK1, GREM1, MGMT, AXL, SOX2, FAT3, PTEN, ACVR1, PTCH1, DOT1L, RICTOR, ZBTB16, AURKB, PIK3CA, FAT1, KLHL6, CTNND2, MPL, NSD2, JUN, ZRSR2, EXT1, KDM5C, NF1, KMT2C, MET, ATM, DDR2, AR, EML4, NLRP1, NTRK2, NKX3-1, B2M, RNF43, KIAA1549, HSD17B4, STAG1, NKX2-1, TERT, ETV4, TP53, MALT1, NCOA3, MUC16, CDH9, MUTYH, RSPO2, MUC6, XPC, IL7R, LATS2, MS4A1, PRKD1, TGFBR2, CTCF, CUL3, ADGRA2, FH, MSH4, HSP90AA1, MMS19, ESR1, PAX5, WRN, CCNA2, FLT1, POLE, APOB, EGFR, SMARCA1, CCND1, CREBBP, MAP3K4, ZFHX4, SOX4, MSH6, HRAS, EWSR1, ARID1A, EME1, QKI, SRC, TRRAP, XRCC2, PIK3R2, BCOR, INHBA, NOTCH1, SNCAIP, DMC1, NYAP2, JMJD1C, LHCGR, CDK4, PRPF40B, ZNF217, ARID2, COL22A1, SPEN, PLCG2, STK11, GRM3, DAXX, FLT3, ERBB2, MSH5, MDM2, MAP3K1, KMT2A, GRIN2A, AXIN2, ICOSLG, PAK5, SMAD4, YAP1, TAF1L, ASXL1, CYLD, NFKB1, MYSM1, MCL1, FLT4, BRAF, ROS1, KIT, RPS6KA4, GLI1, EPHA2

Column: Table_1.xlsx-Table_S4-Unnamed_7
Genes (440): CDC73, PTP4A1, PPP2R1A, RAD51D, SUZ12, U2AF1, EP300, MAP2K4, AMER1, EGFR, CTNNB1, FOXA1, RAC2, PDGFRA, KEAP1, IFNGR1, SLX4, FUBP1, FGF19, ABL1, FOXO1, RAD51, CCND3, MAX, DROSHA, IGF1R, AR, PTPRT, NBN, TEK, TSC1, ARID2, CSF3R, MYCN, RPS6KB2, RAC1, SDHA, KDM5C, IRS2, SHOC2, TCF7L2, FGFR4, NCOR1, SOX17, FGFR1, SMAD4, MDC1, CTLA4, MUTYH, NSD2, PIK3CA, ERG, ALK, DNMT1, ERBB3, SF3B1, EPHA3, H3C11, UPF1, CYLD, DAXX, ARID5B, BCL2L1, JAK2, MDM2, IRS1, MDM4, ERBB2, PTPN11, ARAF, FGF3, POLD1, PTCH1, SYK, H3C2, PIK3C2G, RICTOR, NSD1, CDH1, EPCAM, NKX2-1, CDK6, TAP2, PALB2, NOTCH4, ZFHX3, TP53, LATS2, H3C12, PIK3R3, ETV1, ALOX12B, SETD2, KRAS, PIK3R1, FANCC, MRE11, E2F3, NUF2, MST1R, FH, BMPR1A, BABAM1, ZRSR2, CDK8, RAB35, SESN1, RXRA, RNF43, NTRK3, CSDE1, H3-4, RBM10, CXCR4, PLCG2, GREM1, MGA, CARM1, CSF1R, INSR, FGF4, CDKN2A, RB1, RAD50, NRAS, SDHD, H3C10, H3C8, MSI1, DNMT3B, INPP4A, VTCN1, MSH3, KLF4, MYC, EGFL7, NOTCH3, NFE2L2, CDKN1A, NTRK1, CBFB, H3C3, TET1, MSH2, CYSLTR2, PAK1, PTPRD, KMT2D, TGFBR1, SMARCD1, BRIP1, BRAF, IGF2, SMAD3, CUL3, MYOD1, MAPK3, GNAS, CD79B, PDCD1, XRCC2, PDGFRB, TCF3, PPP6C, HRAS, PPARG, ETV6, FAT1, H3C7, SPEN, XPO1, ESR1, CIC, TMEM127, AXL, IRF4, PIK3CG, EPHB1, MAPK1, ID3, AURKB, AKT3, SRSF2, CDK12, PRKCI, PTEN, MAP3K13, ERRFI1, STAT5B, ARID1A, NPM1, FGFR2, CRLF2, ARID1B, TP63, ELF3, NCOA3, RUNX1, NEGR1, LYN, CCNE1, ICOSLG, STK40, VHL, RRAS, LATS1, TERT, MEF2B, CDK4, GSK3B, NF1, CDC42, PRDM14, PRDM1, RIT1, AKT1, H3C6, FOXL2, KDM6A, CASP8, STAG2, TBX3, DDR2, FLT4, HLA-A, XIAP, IDH1, DCUN1D1, PARP1, HGF, FGFR3, HNF1A, CDKN1B, PAX5, CCNQ, PHOX2B, FLT1, BARD1, WT1, EZH2, BTK, PPP4R2, MAPKAP1, TSC2, KNSTRN, TET2, CD79A, DUSP4, KMT2A, REL, SMO, JUN, GATA2, SMYD3, SMAD2, MTOR, HLA-B, SUFU, AKT2, RAD54L, H3-3B, RPS6KA4, TMPRSS2, H3-5, AGO2, FLCN, SESN2, GNA11, NUP93, EPHA5, FOXP1, STAT5A, GNAQ, NFKBIA, RARA, SPRED1, PMS1, NOTCH2, YES1, EIF4A2, PBRM1, TRAF2, MSH6, BCL2L11, RPTOR, RAD21, ACVR1, PIK3C3, SOS1, BRCA1, GATA3, RHEB, BCL2, BRCA2, EIF4E, BRD4, IDH2, H2BC5, HOXB13, BAP1, TP53BP1, MEN1, INHA, AXIN1, PDPK1, IGF1, ASXL1, NF2, PDCD1LG2, ATM, EZH1, DNMT3A, H1-2, EIF1AX, RASA1, RRAS2, PRKN, CTCF, MAP2K1, SRC, NTRK2, NKX3-1, CENPA, STK11, TSHR, JAK3, SH2B3, PIM1, RAD51B, IKZF1, ATRX, SHQ1, MLH1, PIK3CD, INPP4B, PPM1D, CRKL, POLE, CCND2, LMO1, MALT1, BIRC3, CHEK2, RECQL4, RTEL1, PMS2, TOP1, PTPRS, NSD3, CHEK1, TNFAIP3, COP1, SOX9, MET, ANKRD11, RAD51C, EPHA7, TRAF7, RAF1, STAT3, MYCL, PGR, CREBBP, RET, ERCC3, SMARCA4, AXIN2, MED12, BLM, GATA1, ABRAXAS1, APC, ERCC5, ATR, H3C4, RRAGC, KMT2C, GLI1, JAK1, EPAS1, IL7R, PIK3R2, TENT5C, DOT1L, SDHB, BCL6, INPPL1, KDM5A, FLT3, NTHL1, CARD11, YAP1, DIS3, MAP3K1, MITF, TGFBR2, ERBB4, TNFRSF14, SPOP, BCOR, VEGFA, FYN, ASXL2, MPL, MYD88, MAP2K2, PRKD1, RHOA, MCL1, B2M, CDKN2C, SH2D1A, FBXW7, IL10, IKBKE, KDR, MSI2, INHBA, KMT2B, PLK2, DICER1, FANCA, CBL, PIK3CB, SOX2, ROS1, CDKN2B, EED, ERCC4, PREX2, KIT, RYBP, GRIN2A, ERCC2, PRKAR1A, NOTCH1, PNRC1, GPS2, CD276, PAK5
